Paper: PMC8917742
Source: Rummagene, which extracts columns of genes from supplementary tables. Genes are given as human symbols even where the study used another organism, and not in the table's order.

Column: 13045_2022_1232_MOESM12_ESM.xlsx-Table_S4-Gene
Caption: 7q in REL1 and loss of chromosome 6p in REL2, with clones 11 and **12**  Additional file 12. Table S4. ExomeSNVs
Genes (32): ZNF335, LEMD1, OBSCN, SYNE1, FAT3, KIF26A, PUF60, HMGB4, AMOTL1, RUNX1, ZNF91, FASN, RGS6, EZH2, NLRP3, CCN4, ATAD5, SPATA31G1, ETV6, FRMPD3, DPPA2, COL6A6, SMG1, PAN2, LRRC55, PCLO, AFG1L, ST6GALNAC5, OGDH, SPICE1, MTMR4, KRAS
